Paper: PMC10559781
Gene lists read by software from the paper's tables and supplementary files (Rummagene). Names were converted to human gene symbols, whatever the organism studied; row order is not kept.

Column: main.nxml--Unnamed_0
Caption: features, and bedding characteristics, the Seulimeum Formation could be classified into eight different lithofacies (**Table 1**)  Lithofacies classificationF1F2F3F4F5F6F7F8
Genes (6): ATP5PF, F2, F3, F5, F7, F8
